Paper: PMC5751245
Source: Rummagene, which extracts columns of genes from supplementary tables. Genes are given as human symbols even where the study used another organism, and not in the table's order.

Column: ijms-18-02642.nxml--Co-Inhibitory_Checkpoint
Caption: newly-emerging immune checkpoints under active clinical development, and their potential for future cancer therapy (**Table 1**)  Summary of co-inhibitory immune checkpoint receptorsCTLA-4PD-1LAG-3BTLAPD-1HTIM-3/CEACAM1TIGITCD96CD112R
Genes (6): PVRIG, CTLA4, BTLA, CD96, TIGIT, VSIR
